Paper: PMC8408227
Gene lists read by software from the paper's tables and supplementary files (Rummagene). Names were converted to human gene symbols, whatever the organism studied; row order is not kept.

Column: 41467_2021_25359_MOESM3_ESM.xlsx-Mutant_vs_Null_DEGs-Unnamed_2; 41467_2021_25359_MOESM5_ESM.xlsx-Fig_3b-Unnamed_2
Caption: in our models, we performed RNA-seq in parallel with CMA and WES experiments on MCF**1**  Supplementary Data 1
Genes (38): ABCC3, ACTRT3, ANKMY1, ASAH2, ASIC1, ASPHD2, BGN, CD163L1, CDH11, CHN2, CPT1B, CTIF, EFEMP2, GDA, GLIS1, GOLGA8H, H2AC18, HAS2, HMCN1, HYAL1, IGFBP3, IGFBP7, ING5, L2HGDH, LSP1, MSH5, NRCAM, PLEKHH2, POLI, PRR33, RPL17-C18orf32, SAPCD1, SCNN1D, SNORC, TP53, TSTD1, VASH2, WIPF1

Column: 41467_2021_25359_MOESM3_ESM.xlsx-Mutant_vs_Null_DEGs-Unnamed_4; 41467_2021_25359_MOESM5_ESM.xlsx-Fig_3b-Unnamed_4
Caption: in our models, we performed RNA-seq in parallel with CMA and WES experiments on MCF**1**  Supplementary Data 1
Genes (11): ASAH2, ATP8B1, CGNL1, CHN2, H2AC18, NGFR, PDE3B, PNMA8A, SSC5D, TP53, TSTD1

Column: 41467_2021_25359_MOESM3_ESM.xlsx-Mutant_vs_Null_DEGs-Unnamed_6; 41467_2021_25359_MOESM5_ESM.xlsx-Fig_3b-Unnamed_6
Caption: in our models, we performed RNA-seq in parallel with CMA and WES experiments on MCF**1**  Supplementary Data 1
Genes (12): AKAP19, AXIN2, CCR10, COL2A1, DSP, EMP3, H2AC18, MXRA5, NRN1, PKDCC, SDC2, TP53

Column: 41467_2021_25359_MOESM3_ESM.xlsx-Mutant_vs_Null_DEGs-Unnamed_8; 41467_2021_25359_MOESM5_ESM.xlsx-Fig_3b-Unnamed_8
Caption: in our models, we performed RNA-seq in parallel with CMA and WES experiments on MCF**1**  Supplementary Data 1
Genes (8): AKAP19, ARRDC4, AXIN2, COL2A1, HTRA3, MATN3, MXRA5, TP53

Column: 41467_2021_25359_MOESM3_ESM.xlsx-Mutant_vs_Null_DEGs-Unnamed_11; 41467_2021_25359_MOESM5_ESM.xlsx-Fig_3b-Unnamed_11
Caption: in our models, we performed RNA-seq in parallel with CMA and WES experiments on MCF**1**  Supplementary Data 1
Genes (153): ABCA9, ABCC3, ACTRT3, ADM5, AGER, ALDH8A1, AMT, ANG, ANKMY1, ANKRD1, ANKRD36B, ARHGAP33, ARTN, ASIC1, ATG16L2, ATP9B, AUNIP, AURKC, BOK, BRSK1, CAPN12, CARD14, CCNE2, CD247, CDK3, CDK5RAP3, CDKL1, CDRT4, CEP112, CES3, CFAP300, CFAP53, CHAD, CLDN9, CNPY3, CPT1B, CRELD1, CXXC1, D2HGDH, DIO2, DRD4, DYNC2H1, EEF2KMT, EPG5, EPHA4, FAM111B, FAM217B, FAM229A, FRMD3, GDPD1, GLIS1, GOLGA8N, GPER1, GPR85, GSDMB, GSTM2, HBA2, HBB, HDHD2, HIC1, HOXB3, HPGD, HYAL1, ICA1L, IFT70A, IGFBP2, IGFBP3, IGFBP7, IQANK1, KCNQ2, L2HGDH, LCAT, LEAP2, LMBR1L, LRRC37A, LRRC37A2, LRRC37B, LSP1, LURAP1, LVRN, MAGOH, METTL25B, MSH5, MST1, MTCP1, MTMR11, MYB, NAA80, NLRC5, NOTCH3, NRCAM, NTRK1, NUDT17, NYAP1, OASL, OLFML2A, ORAI3, OSBPL7, OSCAR, PAN2, PARP10, PCOLCE, PHC1, PIK3IP1, PJVK, PNMA8A, POGLUT3, PRR33, PUS7L, QPCTL, RASA4, RBM27, REM2, RGL2, RSAD1, RYR2, SAPCD1, SAXO4, SCARF2, SCG2, SCNN1D, SIK1, SLC25A10, SLC25A27, SLC25A28, SLC26A11, SLC47A2, SLC9A3, SMPD3, SNORC, SP5, SRPK3, SULT1A3, THBS3, THNSL2, TIAM2, TMEM178A, TMEM187, TMEM220, TMEM91, TNXB, TP53, TSHZ2, TSTD1, UTP23, WDFY2, WIPF1, YPEL4, ZDHHC1, ZNF100, ZNF124, ZNF391, ZNF480

Column: 41467_2021_25359_MOESM3_ESM.xlsx-Mutant_vs_Null_DEGs-Unnamed_13; 41467_2021_25359_MOESM5_ESM.xlsx-Fig_3b-Unnamed_13
Caption: in our models, we performed RNA-seq in parallel with CMA and WES experiments on MCF**1**  Supplementary Data 1
Genes (45): ABCA5, ABI3BP, ADAMTS4, APOBEC3G, ASRGL1, BORCS7, BRSK1, CASP10, CEP112, CHAD, COL13A1, CREBBP, CTSF, DGKI, DVL1, ELF3, GPER1, H2AC18, HCAR2, IFT70A, IL24, IQANK1, KHDRBS3, LRRC37A2, LVRN, MTMR11, MYOM3, NGFR, NTRK1, PARP10, PCDH9, PCYOX1L, PDE2A, PNMA8A, POSTN, PTPRH, SCNN1D, SKIDA1, SST, TMEM178A, TP53, TSHZ2, TSTD1, ZNF132, ZNF239

Column: 41467_2021_25359_MOESM3_ESM.xlsx-Mutant_vs_Null_DEGs-Unnamed_15; 41467_2021_25359_MOESM5_ESM.xlsx-Fig_3b-Unnamed_15
Caption: in our models, we performed RNA-seq in parallel with CMA and WES experiments on MCF**1**  Supplementary Data 1
Genes (21): AHNAK2, AKAP19, ANK1, CALHM6, CAVIN2, CECR2, CFAP57, EPM2AIP1, KIAA1755, MARCKS, MPP3, MXRA5, NIPAL4, OR52N1, PKDCC, PPFIA4, RGPD5, RTL9, SLC12A3, TP53, VANGL2

Column: 41467_2021_25359_MOESM3_ESM.xlsx-Mutant_vs_Null_DEGs-Unnamed_17; 41467_2021_25359_MOESM5_ESM.xlsx-Fig_3b-Unnamed_17
Caption: in our models, we performed RNA-seq in parallel with CMA and WES experiments on MCF**1**  Supplementary Data 1
Genes (30): AADAC, ACAP1, AKAP19, ARHGEF10L, CALHM6, CALY, CLDN1, EPM2AIP1, FGFBP1, HS6ST1, IGF2, ITIH5, KCNJ5, KIAA1755, LHFPL6, LIMS4, MAPK11, NIPAL4, OR52N1, PDGFB, PGRMC1, PKP1, PWWP2B, RTL9, RTN4R, SLC12A3, SPSB1, SRRM3, TP53, WFIKKN2

Column: 41467_2021_25359_MOESM3_ESM.xlsx-CAL-51_p30_processed_data-Unnamed_1
Caption: in our models, we performed RNA-seq in parallel with CMA and WES experiments on MCF**1**  Supplementary Data 1
Genes (52): AADAC, ACAP1, AHNAK2, AKAP19, ANK1, ARHGEF10L, ARRDC4, AXIN2, CALHM6, CALY, CAVIN2, CCR10, CECR2, CFAP57, CLDN1, COL2A1, DSP, EMP3, EPM2AIP1, FGFBP1, HS6ST1, HTRA3, IGF2, ITIH5, KCNJ5, KIAA1755, LHFPL6, LIMS4, MAPK11, MARCKS, MATN3, MPP3, MXRA5, NIPAL4, NRN1, OR52N1, PDGFB, PGRMC1, PKDCC, PKP1, PPFIA4, PWWP2B, RGPD5, RTL9, RTN4R, SDC2, SLC12A3, SPSB1, SRRM3, TP53, VANGL2, WFIKKN2

Column: 41467_2021_25359_MOESM3_ESM.xlsx-CAL-51_p30_processed_data-Unnamed_8
Caption: in our models, we performed RNA-seq in parallel with CMA and WES experiments on MCF**1**  Supplementary Data 1
Genes (53): AADAC, ACAP1, AHNAK2, AKAP19, ANK1, ARHGEF10L, ARRDC4, AXIN2, CALHM6, CALY, CAVIN2, CCR10, CECR2, CFAP57, CLDN1, COL2A1, DSP, EMP3, EPM2AIP1, FGFBP1, H2AC18, HS6ST1, HTRA3, IGF2, ITIH5, KCNJ5, KIAA1755, LHFPL6, LIMS4, MAPK11, MARCKS, MATN3, MPP3, MXRA5, NIPAL4, NRN1, OR52N1, PDGFB, PGRMC1, PKDCC, PKP1, PPFIA4, PWWP2B, RGPD5, RTL9, RTN4R, SDC2, SLC12A3, SPSB1, SRRM3, TP53, VANGL2, WFIKKN2

Column: 41467_2021_25359_MOESM3_ESM.xlsx-MCF10A_p30_processed_data-Unnamed_1
Caption: in our models, we performed RNA-seq in parallel with CMA and WES experiments on MCF**1**  Supplementary Data 1
Genes (200): ABCA5, ABCA9, ABCC3, ABI3BP, ACTRT3, ADAMTS4, ADM5, AGER, ALDH8A1, AMT, ANG, ANKMY1, ANKRD1, ANKRD36B, APOBEC3G, ARHGAP33, ARTN, ASAH2, ASIC1, ASPHD2, ASRGL1, ATG16L2, ATP8B1, ATP9B, AUNIP, AURKC, BGN, BOK, BORCS7, BRSK1, CAPN12, CARD14, CASP10, CCNE2, CD163L1, CD247, CDH11, CDK3, CDK5RAP3, CDKL1, CDRT4, CEP112, CES3, CFAP300, CFAP53, CGNL1, CHAD, CLDN9, CNPY3, COL13A1, CPT1B, CREBBP, CRELD1, CTIF, CTSF, CXXC1, D2HGDH, DGKI, DIO2, DRD4, DVL1, DYNC2H1, EEF2KMT, EFEMP2, ELF3, EPG5, EPHA4, FAM111B, FAM217B, FAM229A, FRMD3, GDA, GDPD1, GLIS1, GOLGA8H, GOLGA8N, GPER1, GPR85, GSDMB, GSTM2, HAS2, HBA2, HBB, HCAR2, HDHD2, HIC1, HMCN1, HOXB3, HPGD, HYAL1, ICA1L, IFT70A, IGFBP2, IGFBP3, IGFBP7, IL24, ING5, IQANK1, KCNQ2, KHDRBS3, L2HGDH, LCAT, LEAP2, LMBR1L, LOC127814297, LRRC37A, LRRC37A2, LRRC37B, LSP1, LURAP1, LVRN, MAGOH, METTL25B, MSH5, MST1, MTCP1, MTMR11, MYB, MYOM3, NAA80, NGFR, NLRC5, NOTCH3, NRCAM, NTRK1, NUDT17, NYAP1, OASL, OLFML2A, ORAI3, OSBPL7, OSCAR, PAN2, PARP10, PCDH9, PCOLCE, PCYOX1L, PDE2A, PDE3B, PHC1, PIK3IP1, PJVK, PLEKHH2, PNMA8A, POGLUT3, POLI, POSTN, PRR33, PTPRH, PUS7L, QPCTL, RASA4, REM2, RGL2, RPL17-C18orf32, RSAD1, RYR2, SAPCD1, SAXO4, SCARF2, SCG2, SCNN1D, SIK1, SKIDA1, SLC25A10, SLC25A27, SLC25A28, SLC26A11, SLC47A2, SLC9A3, SMPD3, SNORC, SP5, SRPK3, SSC5D, SST, SULT1A3, THBS3, THNSL2, TIAM2, TMEM178A, TMEM187, TMEM220, TMEM91, TNXB, TP53, TSHZ2, TSTD1, UTP23, VASH2, WDFY2, WIPF1, YPEL4, ZDHHC1, ZNF100, ZNF124, ZNF132, ZNF239, ZNF391, ZNF480

Column: 41467_2021_25359_MOESM3_ESM.xlsx-MCF10A_p30_processed_data-Unnamed_8
Caption: in our models, we performed RNA-seq in parallel with CMA and WES experiments on MCF**1**  Supplementary Data 1
Genes (201): ABCA5, ABCA9, ABCC3, ABI3BP, ACTRT3, ADAMTS4, ADM5, AGER, ALDH8A1, AMT, ANG, ANKMY1, ANKRD1, ANKRD36B, APOBEC3G, ARHGAP33, ARTN, ASAH2, ASIC1, ASPHD2, ASRGL1, ATG16L2, ATP8B1, ATP9B, AUNIP, AURKC, BGN, BOK, BORCS7, BRSK1, CAPN12, CARD14, CASP10, CCNE2, CD163L1, CD247, CDH11, CDK3, CDK5RAP3, CDKL1, CDRT4, CEP112, CES3, CFAP300, CFAP53, CGNL1, CHAD, CHN2, CLDN9, CNPY3, COL13A1, CPT1B, CREBBP, CRELD1, CTIF, CTSF, CXXC1, D2HGDH, DGKI, DIO2, DRD4, DVL1, DYNC2H1, EEF2KMT, EFEMP2, ELF3, EPG5, EPHA4, FAM111B, FAM217B, FAM229A, FRMD3, GDA, GDPD1, GLIS1, GOLGA8H, GOLGA8N, GPER1, GPR85, GSDMB, GSTM2, H2AC18, HAS2, HBA2, HBB, HCAR2, HDHD2, HIC1, HMCN1, HOXB3, HPGD, HYAL1, ICA1L, IFT70A, IGFBP2, IGFBP3, IGFBP7, IL24, ING5, IQANK1, KCNQ2, KHDRBS3, L2HGDH, LCAT, LEAP2, LMBR1L, LRRC37A, LRRC37A2, LRRC37B, LSP1, LURAP1, LVRN, MAGOH, METTL25B, MSH5, MST1, MTCP1, MTMR11, MYB, MYOM3, NAA80, NGFR, NLRC5, NOTCH3, NRCAM, NTRK1, NUDT17, NYAP1, OASL, OLFML2A, ORAI3, OSBPL7, OSCAR, PAN2, PARP10, PCDH9, PCOLCE, PCYOX1L, PDE2A, PDE3B, PHC1, PIK3IP1, PJVK, PLEKHH2, PNMA8A, POGLUT3, POLI, POSTN, PTPRH, PUS7L, QPCTL, RASA4, RBM27, REM2, RGL2, RPL17-C18orf32, RSAD1, RYR2, SAPCD1, SAXO4, SCARF2, SCG2, SCNN1D, SIK1, SKIDA1, SLC25A10, SLC25A27, SLC25A28, SLC26A11, SLC47A2, SLC9A3, SMPD3, SNORC, SP5, SRPK3, SSC5D, SST, SULT1A3, THBS3, THNSL2, TIAM2, TMEM178A, TMEM187, TMEM220, TMEM91, TNXB, TP53, TSHZ2, TSTD1, UTP23, VASH2, WDFY2, WIPF1, YPEL4, ZDHHC1, ZNF100, ZNF124, ZNF132, ZNF239, ZNF391, ZNF480

Column: 41467_2021_25359_MOESM5_ESM.xlsx-Supplementary_Fig_6d-Unnamed_1; 41467_2021_25359_MOESM5_ESM.xlsx-Supplementary_Fig_6d-Unnamed_8
Genes (5): ALDOC, ETHE1, H2BC5, SLC35A4, TP53
